Paper: PMC535557
Gene lists read by software from the paper's tables and supplementary files (Rummagene). Names were converted to human gene symbols, whatever the organism studied; row order is not kept.

Column: 1471-2105-5-179.nxml--Human_UniGene_name
Caption: obtained in the two organisms, represents the main output of the program (see Table **3**)  List of candidate partners generated by CLOE analysis on the most representative ESTs corresponding to the protein of unknown function FAD104FAD104ITGB1ANXA5CNN3TPM1PPICSERPINH1ITGAVCTSLRCN1RALALAMC1CTNNA1FKBP9CAV1NR2F2ID1
Genes (17): ANXA5, CAV1, CNN3, CTNNA1, CTSL, FKBP9, FNDC3B, ID1, ITGAV, ITGB1, LAMC1, NR2F2, PPIC, RALA, RCN1, SERPINH1, TPM1
